Gene lists read by software from the paper's tables and supplementary files (Rummagene). Names were converted to human gene symbols, whatever the organism studied; row order is not kept.

Genes (23): ASTN2 AUTS2 CDH10 CDH13 CDH9 CHD8 CNTNAP2 CTNND2 DLG4 FMR1 GPHN MECP2 NDE1 NF1 PAFAH1B1 PTEN RELN TAOK2 TBR1 TSC1 TSC2 UBE3A WDFY3
Column: fncel-11-00359.nxml--Gene_symbol
Caption: been well characterized for their roles in synaptic formation and function (Toro et al., 20**1**)  Autism spectrum disorder (ASD) genes and associated disordersASTN2AUTS2CDH10CDH13CDH9CHD8CNTNAP2DLG4DLX1/2FMR1GPHNKIAA2022/NEXMIFLIS1MECP2NDE1NF1NRLG1/2/3/4/4YNRXN1/2/3PTENRELNSHANK1/2/3SYN1/2/3TAOK2TBR1TSC1TSC2UBE3AWDFY3CTNND2

Paper: PMC5701944
